Paper: PMC8665092
Source: Rummagene, which extracts columns of genes from supplementary tables. Genes are given as human symbols even where the study used another organism, and not in the table's order.

Column: v1.xml-Table_1-Human_ortholog
Genes (5): ALDH1A2 CRABP1 CRABP2 CYP1A1 RARG

Column: v1.xml-Table_2-gene
Genes (5): ALDH1A2 CRABP1 CRABP2 CYP26C1 RARG
